Paper: PMC7228772
Source: Rummagene, which extracts columns of genes from supplementary tables. Genes are given as human symbols even where the study used another organism, and not in the table's order.

Column: elife-55053-supp3.docx-1-Putative_non-validated
Caption: enhanced expression according to the Human Protein Atlas database (https://www.proteinatlas.org/about/download; Uhlén et al., 2015; **Supplementary file 3**)  Tissue-restricted expression patterns of validated and putative novel APS1 antigens
Genes (63): TRIM50, TRIM74, AOAH, NBPF19, HAPLN1, POLDIP3, SOX8, NOG, CYSRT1, CHLSN, SLC18A1, WHR1, TCOF1, FAM47A, BNIP1, DAZ4, RBMXL3, H1-0, QSER1, SUGP2, ZNF439, ZNF367, SPEF2, SLX4IP, PRR11, PLAGL2, NOP2, SAMD4A, RBMXL2, MORC2, NANOG, SRSF8, MUC5B, CRH, SAYSD1, TBATA, GET4, PDYN, SNRPD1, ARK2C, CDK5R1, CDK2, ANGPTL8, TEX55, DEDD2, CROCC2, SRRT, CATSPER2, ARRDC3, NOP16, RFX4, CAMK2N1, RASIP1, POU1F1, AP5B1, ZNF618, DAZ1, FCMR, SARNP, DAZ2, PNO1, BCL9L, ARFRP1
